Paper: PMC5017158
Source: Rummagene, which extracts columns of genes from supplementary tables. Genes are given as human symbols even where the study used another organism, and not in the table's order.

Column: v1.xml-Table_2-Upregulated_PAX8_target_genes
Genes (28): APOA1 BMP7 CDH6 COL1A1 COL26A1 COL5A2 COL8A1 CYGB EMX2 FN1 GPX3 GREM1 KLK6 MT1E PTGS1 S100A1 S100A4 SAA1 SAA2 SELENOP SERPINE1 SLC16A3 SLC34A2 SPON1 SRGN TGFBI TMEM100 WFDC2

Column: v1.xml-Table_2-Unnamed_3
Genes (29): ALPL AXL BOC C1QTNF1 CAPG CD70 CDKN1A CLDN4 COL6A1 CRABP1 CRISPLD2 CXCL1 CXCL5 EDIL3 FAM107A GLDC GLIPR1 ID4 KLK8 LEMD1 LGR5 PI3 PTP4A3 RAC2 RRAD SLC38A5 THBS1 TMPRSS3 TNNC1
